Source: Rummagene, which extracts columns of genes from supplementary tables. Genes are given as human symbols even where the study used another organism, and not in the table's order.

Genes (28): ADAM15, BSG, BTN2A1, CD276, CSPG4, DSC1, DSG1, DSG2, EGFR, EPHA2, ERBB2, IGF1R, ITGB1, KIRREL1, NCR3LG1, NCSTN, NECTIN2, PCDH7, PCDH9, PLXNA1, PLXNB2, PODXL2, PTGFRN, PTK7, PTPRF, PVR, ROBO1, TPBG
Column: ijms-22-02392.nxml--Gene_Name
Caption: 28 of these proteins significantly accumulated on the cell surface of TIMP-3/HEK (Figure 1C, **Table 1**)  Type 1 transmembrane proteins significantly increased at the cell surface of TIMP-3 overexpressing cellsDSC1PVRROBO1DSG1PCDH7EPHA2PODXL2NCR3LG1ERBB2ADAM15TPBGBTN2A1PTK7PLXNB2KIRRELDSG2PLXNA1PVRL2PTGFRNCD276EGFRNCSTNCSPG4PTPRFIGF1RBSGPCDH9ITGB1

Paper: PMC7957584
